Paper: PMC7530657
Source: Rummagene, which extracts columns of genes from supplementary tables. Genes are given as human symbols even where the study used another organism, and not in the table's order.

Column: 41598_2020_73048_MOESM1_ESM.docx-0-Gene_Name
Caption: that occurred in significantly different allele frequencies in these two groups (see Supplementary Table **S1**)  Supplementary file1
Genes (8): CETP CUBN HNF1A LIPC LRP1 PLCG2 TEK UMPS
